Paper: PMC5643972
Source: Rummagene, which extracts columns of genes from supplementary tables. Genes are given as human symbols even where the study used another organism, and not in the table's order.

Column: ejhg2017138x3.xlsx-Suppl_Table_3-Unnamed_1
Caption: Click here for additional data file
Genes (12): MAP7D3, ARMH4, ANKRD36B, MCM8, ATM, PPL, COL7A1, PTGER3, RMDN3, AIFM3, PAMR1, CWH43

Column: ejhg2017138x4.xlsx-Suppl_Table_4-Unnamed_1
Caption: Click here for additional data file
Genes (197): LAMA2, PTPRZ1, CDH11, MYO1A, UNC93A, KIF1B, AR, BICRA, CYGB, UNC5B, TGFBR1, SLC26A3, DENND2B, RASGRP2, MFSD2A, MCM4, PIP5K1C, CEACAM1, BMP4, RELN, ARHGAP35, PAK5, NCKAP1, FAT4, NME1, LAMB2, PCDH10, MSH3, ARID2, LDHD, WNT16, PMS1, BRF1, RB1, ADGRB2, COL3A1, DLG1, BAIAP2, E2F3, PTK2B, FOXC1, PARD3, APC, FLNB, HAX1, MTSS1, PPARD, HSP90AA1, ALK, RRAS, XRN1, PTPN2, FAM120A, TNFRSF10B, LSR, IL22RA2, CDH13, SMAD3, PEG3, CHRDL2, SLIT2, PRDM2, ESR2, ADPRH, SHC2, FAT1, THBS4, ADAMTS9, PRKCQ, HIC1, CFP, UFL1, MYO18B, ZAP70, PANX2, AFDN, POU6F2, STAT3, DUSP22, COL4A3, LAMA1, SBDS, TNC, COL2A1, FARP2, ACTN2, DPH1, COL6A2, ARNT2, KL, SPINT2, RAG1, C4B, SPINK5, NECTIN2, THBS3, CYBA, RFX5, COL1A2, SDK1, PKD1, MAPK12, COL4A5, GADD45GIP1, ITGA11, GGNBP2, PTPRB, LAMB4, IL17RD, RNASEH2B, CTNNA3, MTOR, JMJD1C, TSC22D1, THBS1, TCF7, NDOR1, PLAAT3, VAV3, NFKB1, ERBB4, LAMB1, FN1, PPP3CC, G6PC1, PBRM1, MLH3, FGF2, VPS53, PIDD1, FLNA, COL18A1, PTPRJ, ITGA2, NEO1, LRP1B, IBSP, DOCK1, TAB1, IQGAP3, RNASEL, SYT13, NOTCH1, THOC5, HDAC1, WRAP53, APOL1, RB1CC1, NOD2, COL11A1, EGFR, MYD88, KDM8, TLR4, IQGAP2, PTCH2, SCRIB, MMP11, GJB2, CHEK1, DMBT1, MYO5A, VWA5A, ATM, COL5A1, ANXA1, NECTIN1, AK2, MASP2, DOCK8, RPL11, ABCC4, SCGB3A1, ARHGEF12, TLR5, COL4A4, HPGD, MAP2K6, ERCC5, PTPRC, TRIM35, WNT9B, FANCI, LPIN2, HLTF, F2, HSP90B1, PTGFRN, PHOX2B, VIL1, PTPRK, SMARCA4, ITGA1, PLXNC1, MAP4K1, TCF7L1, SOS1

Column: ejhg2017138x2.xlsx-Suppl_Table_2-Supplementary_table_2_Gene_list_generated_by_combining_several_databases
Caption: Click here for additional data file
Genes (1742): IFNA16, ATP6V1G2, NGFR, IL22RA2, ERF, PAEP, ELOB, IFNE, VAV1, RPS10, PIK3CA, PPP1R12C, PTK2B, TBL3, IL11, WASL, LIMK1, RALBP1, ADAMTS9, ITGAM, NR4A1, PAK2, EPB41L3, FGF12, COL18A1, DEFB1, CD80, PTPRZ1, FAT4, IL22RA1, TBC1D8, PGF, SCRIB, MYO18B, ITGA9, AXIN2, NCF4, LRRC8A, FLT4, NCF2, LCMT2, SPTBN1, BRCA2, S100A6, EXT2, RB1, PTPRD, MTAP, PRDM4, ARPC2, IFNLR1, CD40LG, E2F3, RNF168, IGSF5, LATS1, NDRG2, TNFRSF4, TNXB, NDOR1, COL5A2, MAPK11, ARHGEF12, SYCP2, FANCA, BIK, ERCC1, BRD7, MMP1, CYB561D2, RDH16, NDRG1, ING3, YES1, RB1CC1, APC2, MET, FGF17, POF1B, VPREB1, TNFRSF11A, ARPC3, SPRY4, F2R, EEF1A1, IL22, PXN, PPP3CC, GNA13, NFKBIA, LAMC1, CREBBP, BAD, HDAC1, PLEKHG2, MMP9, DNAJC11, TSPAN32, CD79A, TLR8, TFPI2, GADD45GIP1, KLF5, IBSP, PMM2, NECTIN4, PPP1R12A, WIPF1, E2F1, NCKAP1, NTS, RUNX1, RNASEH2C, ROCK2, FN1, MAFB, DLG1, DAPK3, ST7, LCN2, COL2A1, TIMP3, CFH, LTF, QPCTL, ARPC4, PPP1CA, NEURL1, MAP2K4, GKN1, NCOR2, RPS6KA2, IFNB1, IL18, MAP3K8, DOK1, LIF, SIRT3, HAX1, COLEC11, PPP1R12B, FGF16, NPRL2, ATP6V1E2, MAD1L1, GSTT1, TFF1, SLC44A3, IGLL1, ITGB4, PRKCG, DMBT1, FGF8, IL21R, SYT13, PSMB8, C8G, WASF2, PRICKLE1, DISP2, AKAP12, UFL1, MYL12A, OGG1, FANCF, TICAM1, RBL2, IFNL2, FANCM, FGD3, PYHIN1, SOD2, FLNC, FANCE, IL6ST, IL13RA1, MMP2, COL4A4, FRS3, CTSC, ARHGAP29, SLC67A1, ACP5, OPCML, IL15, COL27A1, HIPK2, TP53BP2, TSPAN4, FOXP1, CFHR3, NKX2-5, CTSE, PLAAT4, MAPK3, BCL10, SDHC, WNT9A, IFNA14, SEMA3B, RASSF5, ARHGEF4, CCL3L1, XPA, MAP2K2, TSG101, UCHL1, NF1, CSF2RB, ERCC3, VWA5A, VEGFA, GATA6, SDHB, DIRAS1, FERMT3, CDKN1B, CD46, MUC17, C5, ING2, LAMB3, PHF6, PLG, IL36RN, PAF1, DOCK8, ITGAV, TCF7L1, FGF22, GJB2, KLF10, CDC42, ATP6V0E1, TMEM92, GREM1, C4A, ZFP36, ARNT2, ZNF429, IL2RA, HBP1, TPO, CISH, RBM6, RBCK1, MSN, EXTL2, GRB2, HTRA2, PHOX2B, PCGF2, CHD7, BIRC5, FES, CHEK2, GLI1, EXTL1, RASGRF1, ARHGAP35, IRX1, SOX11, TSC1, YAP1, THBS4, HBEGF, SMARCB1, PTPRF, ADAMTS18, C1QA, UNC13D, LAMA3, LRBA, LAMTOR2, EI24, IKBKG, FAM3B, MAPK10, PGC, GTF2H5, TNN, CABLES2, SRC, GLI2, NSMCE3, EGLN3, TNFRSF13C, RPL10, ATP6V0E2, FZD9, LBP, SMYD4, MYLK, RALGDS, FGD1, SOCS4, FGF6, CSK, CXCR2, SLC2A1, EGLN1, RARA, IKBKE, CUL4A, INTS6, DDX3X, FAM3D, PGA5, SERPING1, CLDN15, CST6, FLT3LG, CSF2RA, SLC5A8, KDR, GNMT, PTGS2, PRKCI, STK11, COL1A2, BIRC2, PTPN11, FLT3, TNFSF13B, CDH11, RPL5, MAP2K1, SFRP1, PIK3R3, RAPGEF1, BANP, ARAP2, LIMD1, DUSP22, KLF4, PDGFB, DOK2, SOS1, IFNL3, ARID2, BTG2, BCAR1, MN1, PSENEN, FCGR1A, CLEC7A, CSNK2A1, VTN, OGA, NOD2, CD3G, PIAS3, IL7, KLK5, PF4, ELF5, ZNF366, PPP1CC, CTCF, CTBP1, CIITA, THSD1, WNT3, RBBP7, TGFB3, TRIM25, PPARD, CCND1, SUFU, EPSTI1, HPDL, EGF, ATP6V0D1, MYLK3, VSIG2, PRR5, ANP32A, CSF1R, IL17RA, BAX, CDK4, WWOX, GABARAP, TREX1, FHIT, MAPK1, BTK, FBXL6, CDKN2B, PRKCA, WAS, HOXB13, RPL11, SPRY1, MLH3, CTF1, STAT6, ERC1, RFXANK, EGR1, PLAAT3, CLDN18, AGAP2, CCL3L3, ZYX, ERN2, CHRM5, IL4R, PALB2, COL6A3, ASXL1, HTRA3, CDK11B, SMPD2, PTK6, SIAH1, TNFRSF6B, VAV2, RPL35A, ARPC5, STARD13, TAP1, ARID1A, S100A14, IL12RB1, RPSA, AGA, IL26, MOS, PARVG, GH1, POU6F2, RASGRP2, WNT8A, CASP8, LRFN4, A1CF, GPC3, IDH1, ACD, ATP6V1B1, VPS53, KDM8, CFB, LRRC3B, COL5A1, ONECUT1, PRLR, GLI3, FZD1, XAF1, DENND2B, GPX3, FYN, FANCD2, CD79B, IL12B, IGF1R, CFI, L3MBTL4, CYP2W1, COL4A6, TFE3, WNT5B, PTCH1, IL21, CHRM2, WNT7A, SBDS, PRPS1, CDH4, ITGA1, CCNA1, FBLIM1, MAPK13, REG3A, BLCAP, ADAM17, IFNG, PYCARD, XRN1, CARD11, FGF3, ATP6V0C, MYL5, FBN1, COL4A2, RALB, IL6R, LCK, SMARCA4, TTC39B, FAT1, CADM4, IL23R, ACTN1, ATP6V1C2, C1R, TYK2, PBRM1, CSH1, COL3A1, RBMX, PEPD, PHLPP1, TERT, RHOBTB2, PPP1CB, PLCG1, CYCS, CHUK, LIG1, PANX2, CFHR1, PTPRC, EMP1, TLR7, WT1, ELOC, APOL1, PAK5, COL4A3, PDGFD, IFNA4, MPO, TLCD3A, WNT8B, GPRC5A, MCTS1, CEBPD, ADGRB2, FZD2, ATP6V1D, MOGAT2, PIDD1, GH2, TGFBR2, RASSF8, PIAS1, APC, PRKN, STAT5B, CYBA, RAP1GAP, MEFV, THRB, TNR, TAB2, FGF10, RAG2, CR2, HECA, PEG3, FAM120A, TBX5, FGF23, FH, PLCG2, LTO1, ECRG4, VWF, DKK3, IL17RE, MYL9, GALNT3, RXRB, CPNE7, ITGA8, RIGI, CUL2, DHFR, PLK5, CDK2AP2, ITGA2B, RFXAP, TINF2, IL23A, EPB41, PRDM2, KIT, IL3RA, SOCS2, MTHFD1, CLEC4D, LIMK2, CDKN2A, GKN2, RASL11A, CDC42EP1, IL13RA2, ATM, STK4, DCLRE1C, LTB, CDK2AP1, SEC23IP, ZFHX3, ARHGEF7, COPS2, TRAF6, CD86, SOX7, FCGR3A, GSN, ATP6V0A4, TES, NOD1, SPINK5, PDPK1, RPS7, AHRR, ITGA10, CARD9, GSTM1, CXCR1, CCL3, PTPRM, BHLHE40, DIAPH1, ARL14, CD247, ARAF, ATP6V0D2, MYLK2, NHERF1, CXCL2, PPP1R1B, HSP90B1, FGF21, RECK, RND3, CTNNA2, ITGB5, HGF, ATP6V1H, PIK3CG, CCL19, ABCC4, PRSS22, SOCS1, AKR1B1, TLR2, BCL2, CSH2, UNC93B1, CR1L, NEO1, PAK4, MLPH, LAMC3, DIDO1, S100A11, KITLG, SLC5A6, MBL2, ADGRB3, BNIP3L, SH2D1A, CDK6, CXCL17, GJC2, ERCC5, TP53, RAB30, POU2F3, IRF9, PLAAT2, NKX3-1, SPINT2, POLR2B, ST13, ATP6V0A1, GSTP1, SDHAF2, TCTA, C4BPA, MAPK8, IL4, NHERF2, AICDA, MAP3K14, SHC3, IFNA21, APPL1, S100A2, FGF13, ANXA7, HTRA1, LEF1, EIF1, THOC5, RAD51C, SH3GLB1, IKZF1, ARHGEF1, RPS24, TNFSF14, PIAS2, GSK3B, TUSC2, SKIC3, EPG5, IGFBP7, AIMP1, EPHB2, TEDC1, SPRED2, CD8A, MTUS1, BCR, CHRDL2, CXCL8, IL24, JMJD1C, HSP90AB1, ETS1, CCN6, TWIST2, TPR, RBM5, ITGAD, EPHA1, IGFBPL1, LDHD, IL5RA, IRAK1, MFHAS1, UNC5B, PARD3, RBL1, WNT11, MAX, LMO7, PIKFYVE, CEACAM7, BMP2, SAFB, PAK3, IL1R1, C1QC, UBE4B, UBE2I, NAPEPLD, HTATIP2, SLC39A4, RINT1, CDH1, NIT2, IGFBP3, PRKAR1A, LSAMP, MDM2, ICOS, PAX5, HACE1, ANXA8, ADAM28, MFSD2A, IQGAP1, MCC, ING4, LGI1, FOXO1, FBXW7, RPS17, PLCB3, FANCI, CAPG, INSR, SAMD10, COL5A3, PPP2CB, AKT1, PAX6, CRLF2, TRAF5, CRK, SNAI2, MAGOH, C9, UHRF2, PTPA, MYL2, TMC5, RASSF10, EDA2R, TLR3, TCN2, ALK, FLNB, TNFRSF10A, GAST, WNT2, NBN, TGFA, NECTIN3, ZBTB18, WASF3, MCPH1, MUC1, ITGB1, PIGA, BHLHE41, PNP, RASL10A, SASH1, AP4E1, TP73, BDKRB2, KRIT1, CCDC88C, PAX4, IKBKB, NBL1, MYL7, MPP3, CYP2S1, PINX1, PPARG, IL12RB2, IFNA6, JAM3, SLC26A3, BCL2L1, CFLAR, LAMB2, ENAH, ERRFI1, PSTPIP1, TSC2, TRIM13, TNFAIP3, GPR68, F2RL1, JDP2, STIM1, IL20RB, FBXO31, ABL1, PLA2G2A, CD82, DNMT3B, KREMEN2, FBXL13, ATR, CDH13, IL1B, FOS, CST5, EZR, CXCL1, AR, GNG12, MC2R, PHOX2A, ITGA5, MTOR, KLK6, ITGA11, IL13, NDN, ING1, FLT1, KANK1, SERPINI2, LTBR, TCF7, RELN, CDC42EP5, PTPRK, CAV1, WNT1, CCL5, MAP2K3, GNLY, C2, NLRP12, DNAJB4, UNG, ARHGEF6, AMH, FGFR3, MYC, AKR7A3, WNT4, CUL1, WIF1, FGF9, GLIPR1, PML, ABI2, PDS5B, GJA1, DKC1, SAMHD1, ERCC6, PAX8, IRF5, MANBA, PDGFA, SPRED1, ITGB7, FANCC, TFG, IGFBP4, FAS, AK2, MASP1, GATA2, ADA, STAT3, ITGAE, MALL, G6PC1, NFKB2, NHEJ1, TNFRSF13B, EPS8L3, MYBBP1A, FOXA2, ITGAL, EHF, CAPN2, CRKL, CMTM5, SDHA, CAVIN3, TPM3, HINT1, ING5, DAB2IP, BUB1, FANCG, CTNNA3, TXNRD3, IRF7, NOS2, TSPAN8, SFRP5, SLC37A4, IRF8, FZD7, CD14, C8A, C4BPB, CCDC136, REG4, F12, ARNT, RRAS2, HOPX, ACP1, AKT2, ITGB6, LATS2, CLDN23, PPM1L, ATP6V1C1, TOPORS, CD3E, AGR3, NSD3, STAT4, NCSTN, LIFR, ERBB4, FGF19, AKT3, OSM, GALR1, CCN2, PPIL2, RARB, GADD45B, GADD45G, BAP1, CCL4, DAPK2, RAD51, MOB1A, FZD8, CPAP, CTNNB1, SHPRH, MASP2, COL6A6, IL2RB, IGF2R, ELF4, ATP6V1B2, STAT5A, IFNW1, TP63, UNC5A, INSRR, RNF32, DIAPH3, FGF20, NOP53, ALG13, DIAPH2, FANCB, GJB3, C1S, TCF4, TLR6, MYL12B, SFN, FOXN1, NCF1, PRF1, NF2, RAB27A, SIK1, C4B, MT1G, PNN, SMARCA2, NOP10, TRADD, TRIM35, TIRAP, PHLDA3, UNC93A, HLA-F, CXCR4, CD19, CCL4L2, LXN, PIAS4, SCGB3A1, CFD, YPEL3, PTGFRN, SDK1, NXF3, LAT, VASP, MVK, WASF1, KCNRG, CCND2, MYL11, IFNGR2, YAE1, SHC2, SEC14L2, IL9R, C6, KCNE3, PTPRJ, PARVB, PRKCQ, THBS1, MEN1, MECOM, CEBPA, NLK, LIPF, IL9, EPOR, CREBL2, LRIG3, JAK3, IL7R, ARHGEF25, CDKN1C, LTA, MXI1, TLE6, CORO1A, IL5, GSDME, STX11, SPINK1, FARP2, RRAS, MAGT1, G6PD, LEP, ATP6AP1, RDX, WNT5A, CABLES1, RHOB, PLAGL1, INS, DOCK1, SPRED3, GIT1, CASP10, FZD5, PAWR, PLPP1, STEAP3, PLP2, LPIN2, OSMR, ITCH, THBD, BRCA1, PRR15L, PIM1, FZD6, ACTB, CSNK2B, UNC5C, EPHB4, RHOA, BECN1, ARHGAP5, RPS19, RNASET2, NECTIN1, MSMB, ACTN3, ITGA6, PAFAH1B1, BMPR1A, WRAP53, KL, CD27, JUN, IFNA2, RAP1A, IQGAP3, BID, IFNA17, LSR, IRF3, DDB2, CTNND1, CXCL12, MYO1A, PTPN6, PTK2, RPS26, TOLLIP, MAPKAPK5, AIRE, ERCC4, WDR11, ITGA2, CCL4L1, MST1, DEFA5, EXTL3, CAVIN1, EGFR, CDKN2D, DIRAS3, TRAF2, LHX6, MLH1, ZDHHC2, VEGFC, CNTNAP2, FRK, ZBTB45, CCNE1, CDKN2C, MYD88, IL6, RAB25, FASLG, ADAM10, CXCL11, TNFRSF10B, BLNK, ITGA4, MS4A1, LAMC2, F11R, MPL, ITGB2, ZBTB16, JAK1, TTC4, IL10, RASSF2, CD55, TXNIP, ITK, BTG4, HHIP, RNASEH2B, DCC, CBFA2T3, PIK3R5, LAMB4, RALA, FGF18, ZDHHC17, XPC, PLPP5, LY96, KLK3, TLR9, PRDM1, BRIP1, C3, TGFB1, LLGL1, TBX1, AGR2, ZBTB7C, NXPE3, SULT1C2, TIAM1, IRAG1, MUC5AC, GAS1, EXT1, LAMA4, TLR5, PMS1, SOCS5, CAV3, KLK10, VAV3, SLC46A1, FGFBP1, WNT9B, COL6A2, IL17F, ZBTB24, MAP3K7, PRODH, IL10RB, THBS3, TLR4, ZAP70, FOXP3, BICRA, CTDSPL, FGF5, ZIC1, PLK2, N4BP1, COL11A2, NOTCH1, IL19, TMEM69, RXRA, UHMK1, SHH, CKS2, MRAS, SHC4, ELK1, PTPN1, IFNA13, MYEOV, SP100, SLC9A1, STAT1, MUCL3, JUP, TMEFF1, FLNA, RNASEL, DLC1, CHRM1, BLM, WNT10A, SEPTIN4, WNT3A, BRF1, IGF1, PDGFRA, STK40, ARHGEF16, NSD1, FGF11, DPP4, LYN, FOXC1, ADPRH, SLC28A1, PDGFC, EFNA1, ISG15, SOCS3, RUNX3, PFN1, PRKCD, VCAM1, WNT16, ICAM1, PRKDC, PARVA, FGF4, WNK2, TAP2, FOXO3, RHOH, ATP6V1G3, C10orf90, COL6A1, BIN1, USB1, MSH2, CHD5, EP300, BMP10, FCN3, DPH1, SAFB2, HDAC2, CFHR5, TSC22D1, ANXA10, TGFBR3, RECQL4, TNFRSF1A, HSP90AA1, CD81, DVL1, ATP6V1G1, IL3, IL27RA, AP3B1, CASP9, CCL21, COL11A1, SYK, DMTF1, COL4A5, IRF1, PDGFRL, NECTIN2, IFNA5, RASL10B, CHEK1, EFNA5, PLD1, PCDH10, PYCR1, NHP2, PDX1, LZTS1, JAM2, SLIT2, ARHGAP20, CSF3R, PAK6, CADM1, PAK1, CBLC, TRIM3, STAT2, IFNGR1, MAP2K6, LAMB1, PARP1, ASCL1, TUSC3, CFL1, C1QB, HLTF, CDKN1A, FER, SMO, EPO, MAN2B1, HSD17B7, PDLIM4, CFP, EPAS1, CSNK2A2, IL2, VIL1, FADD, PDCD4, NET1, RELA, CTBP2, SLC35A1, BMP4, SIRT2, MSH3, FGFR1, SORBS1, ALDH1A2, SMAD3, SPP1, PLEKHO1, MUTYH, MAFK, ACTG1, DAB2, CHFR, TFAP2A, ANKRD9, PRKCB, VHL, ATP6V1A, COMP, CTSK, TRAF3, TNC, MAPK12, FPR1, RAP1B, LIG4, WNT2B, CSF3, RIPK1, RAF1, LITAF, TMEM127, F2, TBK1, FGF14, KISS1, IL20, CLCF1, TMEFF2, BARD1, IFNAR2, DVL3, MINDY3, FBXO32, TNFSF11, SNAI1, TMC8, NR0B2, DUSP6, MAP4K1, PTEN, CNTFR, RAC3, BAIAP2, GCNT1, PLCD1, ZNF382, MAL, THY1, XIAP, SYNM, NRCAM, E2F2, HPGD, FGF1, LAMA1, AXIN1, MAF, RCN2, NTRK1, CBL, NFKB1, BCL2A1, C8B, PIK3R1, RHPN1, TMPRSS11A, IL15RA, FANCL, PTPRB, RBX1, STK36, RAC1, LOX, FGFR2, CXCL10, ESRP1, ARID3B, TRAF1, AREG, SDHD, ITGB8, SLC35C1, TSSC4, FOXO4, GHR, RASSF4, IL11RA, ITGA7, SKIC2, ERBB2, BIRC7, KIF1B, RASAL1, NBEAL1, TLN1, ROCK1, CD3D, IL1RN, AIM2, IGFBP5, STXBP2, ATP6V1F, KCTD11, ZMYND10, TGFB2, PTPN12, RBM14, PKD1, ZC3H10, JAK2, RPS6KA6, SERPINB5, MALT1, IL17RD, PARD6G, MITF, LEPR, PIP5K1C, NCOA4, GORAB, G6PC3, ITGAX, VPS13B, UNC119, PCCB, TSLP, CD59, MCM4, MYO5A, ABHD11, TLR1, DLEC1, SPI1, TCHP, PMS2, FZD3, FUT3, FGFR4, IFNA7, CAV2, PTPN2, BIRC3, DAPK1, TRAF4, COL4A1, THBS2, ILK, TFF2, PLXNC1, GNA12, IFNL1, GGNBP2, RXRG, SMAD4, MAPK9, CDC73, RAC2, HIF1A, FZD10, EGLN2, FLCN, PDGFRB, LAMA5, MSH6, TICAM2, WNT10B, ATP6V1E1, CNN1, SSBP4, RUNX1T1, XYLT2, RFX5, ARMC10, EEF1E1, ATP6V0B, PPP2R1B, IQGAP2, COL24A1, TMC6, IRAK4, BRAF, DECR2, PACRG, MMP11, SPINK7, RASSF1, EGR2, ATP6V0A2, FZD4, SOCS7, RNF213, TCEAL7, RAG1, KLF6, MUC6, IL20RA, TCIRG1, AFDN, CCND3, TP53INP1, CITED4, IER5L, S100P, ATP8A2, ANXA1, PIK3CD, TMSB4X, CBLB, CLU, ABHD3, IFNA1, IL2RG, TGFBI, ID4, DVL2, ETV6, LAMA2, RELB, IFT88, RET, IFNA8, KDM3B, BDKRB1, PLCE1, CAMTA1, TET2, TRIM24, ARL11, PLAU, ESR2, ORAI1, KRAS, ACTN4, GFI1, DOK3, MRE11, ITGA3, IFNA10, NR4A3, TAPBP, CHRM3, NDRG4, MRAP, PARK7, VEGFB, TJP1, SPRY3, MAPK14, CUL3, SMAD2, NRSN2, NLRP3, PCCA, FABP3, EIF2AK2, BLOC1S6, CCNC, LRP1B, MYL10, WNT7B, COL1A1, CCL13, CEACAM1, CHAD, SOS2, AQP5, FGF2, IFNAR1, RTEL1, SSX2IP, BRMS1, SHC1, STAM2, TAB1, BUB1B, C7, CYBB, HDAC3, CASP3, SPRY2, SP110, CSF2, MRPL58, CNTF, CDK2, IL12A, ARF1, IRAK3, CUL5, CCNE2, TCF7L2, CCDC6, ITGB3, INPP4B, LYST, TGFBR1, RNASEH2A, DKK1, CTNNA1, TNF, SERAC1, PTCH2, CKS1B, SLC39A1, HRAS, MTSS1, APAF1, MUC5B, VEGFD, IL10RA, PRL, WNT6, SMARCAL1, GTPBP4, FYRD1, MBD4, PHF11, HIC1, LIN9, DICER1, CYGB, MAFA, CXCL9, ERCC2, AMER1, PHB1, NRAS, FGF7, CADM3, CHRM4, MAP2K7, CD40, MYLK4, SKP2, CYLD, AIP, SRPX, PIK3R2, TAB3, PIK3CB, CEBPE, ACTN2, EXO1, PHLPP2, NME1, VCL, BEX2, MEIS3, TLN2, ELANE, IFNK, STAM
